Source: Rummagene, which extracts columns of genes from supplementary tables. Genes are given as human symbols even where the study used another organism, and not in the table's order.

Genes (11): CCR2, CD14, CD163, CD274, CD4, CD8A, CTLA4, HAVCR2, IL7R, PVR, TIGIT
Column: main.nxml--Primary_antibodies
Caption: cells phenotype was determined by flow cytometry of PBMCs using monoclonal antibodies showed in **Table 1**  Antibodies used for flow cytometryCD14CD16CD163CCR2HLA-DRMerTKCD155PD-L1PD-1CD3Tim-3TIGITCTLA-4CD25CD127CD8CD4

Paper: PMC9225950
